Gene lists read by software from the paper's tables and supplementary files (Rummagene). Names were converted to human gene symbols, whatever the organism studied; row order is not kept.

Genes (12): C3 C5 C7 CD80 CENPX F10 F5 F7 F8 PLEKHM1 SEMA4D TWF1
Column: Table4.xlsx-Sheet1-ID

Paper: PMC12183186
